Source: Rummagene, which extracts columns of genes from supplementary tables. Genes are given as human symbols even where the study used another organism, and not in the table's order.

Genes (20): ABT1 ALKBH4 CHST6 CPM DNAL1 ELAVL3 FGFR1 LSM11 NR3C1 NT5C1B RNF4 RUNX3 SACK1F SLC12A7 SOD2 SPRYD4 TAF8 TMEM9B TRIM28 TUBB4A
Column: animals-15-03063.nxml-Table_4-Targeted_Gene

Genes (15): BCL2 CCNF CDC6 CDKN1B DEK FGFR1 GNL3L KIF1B MYC RAD54L2 STX16 THBS1 TRA2B UBA52 VAMP1
Column: animals-15-03063.nxml-Table_6-Node

Paper: PMC12610818
